Paper: PMC2542466
Gene lists read by software from the paper's tables and supplementary files (Rummagene). Names were converted to human gene symbols, whatever the organism studied; row order is not kept.

Column: jcb1821039.nxml--New; jcb1821039.nxml--Previous
Caption: the acronyms in use to more accurately describe the current understanding of each protein. **Table I**  Consensus names for human ArfGAPs, with additional informationName #3ArfGAP1ArfGAP2ArfGAP3Centaurin(alpha1)Centaurin(beta)SMAP-1SMAP1LHRB1HRB2Git1Git2AMAP1AMAP2DDEFL1ACAP1ACAP2ACAP3AGAP1AGAP2AGAP3CTGLF1CTGLF2CTGLF3CTGLF4CTGLF5CTGLF6CTGLF7ARAP1ARAP2ARAP3
Genes (27): ACAP1, ACAP2, ACAP3, ADAP1, ADAP2, AGAP1, AGAP2, AGAP3, AGAP4, AGAP5, AGAP6, AGAP9, AGFG1, AGFG2, ARAP1, ARAP2, ARAP3, ARFGAP1, ARFGAP2, ARFGAP3, ASAP1, ASAP2, ASAP3, GIT1, GIT2, SMAP1, SMAP2

Column: jcb1821039.nxml--Literature_or_database_aliases_synonyms
Genes (17): ACAP1, ACAP2, ACAP3, AGAP1, AGAP2, AGAP3, AGAP4, AGAP5, AGAP6, AGAP9, ARAP1, ARAP2, ARAP3, ASAP2, ASAP3, KRR1, SMAP2
